Gene lists read by software from the paper's tables and supplementary files (Rummagene). Names were converted to human gene symbols, whatever the organism studied; row order is not kept.

Genes (36): TFF1 TGM2 AREG SGK1 HOXC4 GP5 GREB1 WWC1 RET HOXC6 PMAIP1 RAPGEFL1 FADS1 AMD1 SERPINB9 CXCL12 TNP2 MYB PLAC1 IL17RB HSPB8 STC2 MYC EGR3 NRIP1 PGR IGFBP4 MYBL1 FCGR2B SGK3 TUBB2B RASGRP1 CA12 CHST8 PLOD2 TFF2
Column: 1752-0509-5-138.nxml--Genes
Caption: Tables 4 and **5**  Comparison of top 10 late down regulated genesIL17RBTFF1CDK1MYBL1CDC20CXCL12PBKRAB31KIF2CPDZK1GREB1EGR3AREGNPY1RMSMBRASGRP1FABP5CELSR2DHRS2PTTG1KIF20APLK1CENPAGJA1WISP2ASCL1OLFML3EPB41L3PEG10PGRPRIM1SLC7A5PLAC1TPD52L1KIF4ATPX2SLC26A2PRSS23PTP4A1CA12HSPB8TSKUSGK3UGT2B15TMPRSS3PCP4MCM10DSCC1EXO1DTLCENPIDLGAP5

Genes (52): EGR3 PRIM1 PTP4A1 PBK SGK3 EXO1 CCN5 KIF4A MCM10 KIF2C NPY1R DTL CENPI TPX2 DSCC1 DLGAP5 CENPA GJA1 OLFML3 PRSS23 PTTG1 TPD52L1 CXCL12 UGT2B15 PLAC1 RAB31 TMPRSS3 SLC7A5 TSKU PDZK1 CA12 MSMB TFF1 CELSR2 PEG10 CDC20 MYBL1 PGR DHRS2 HSPB8 RASGRP1 FABP5 KIF20A PLK1 GREB1 CDK1 EPB41L3 IL17RB SLC26A2 PCP4 ASCL1 AREG
Column: 1752-0509-5-138.nxml--Gene

Genes (545): HIF1A RRP9 RHOD ZNF239 GEM PODXL SLC16A6 MRTO4 NXT1 ELF1 NIP7 MED13L AKAP1 FCGR1A DDX10 SLC39A8 CYP1B1 GAB2 CHD1 EDRF1 ETF1 KLF4 MACF1 SLC6A6 ZBTB35 PTGER3 PPAT ZPR1 ADCY9 PPAN UTP3 ENTREP1 CCNE1 GATA4 PITX1 SRSF2 WFS1 LRIG1 RFC3 IL6ST PUS1 PTGES NPL NHERF1 CCDC88C NUP153 UTP25 TBKBP1 SERBP1 MICAL2 PHLDA1 PYCR3 BRCC3 MAST4 BAZ1A DDX21 DHRS2 RANBP6 RAB31 FUT4 TOM1 RAI14 MAT2A SYNE3 GP5 ABTB2 PNP HCK FAM216A BYSL SGK3 TBC1D30 ELOVL2 WDR43 NBN PRR16 TMEM267 IL17RB ZNF185 NAV2 NCF2 IGFBP4 BCL2 SULT1C2 GRPEL1 ADHFE1 TIMM8A KCNK5 TPBG ANKRD46 FLNB NUFIP1 CCN5 RIOX2 EIF2S1 SBNO2 NRIP1 SYNCRIP GEMIN4 MAK16 MSMB EIF3J CCNE2 TRPC6 PRPF38B OSTF1 ASB13 CYP7A1 NOAZFP PIK3CG ABCD3 PRSS23 SP3 TEX10 SIAH2 HEG1 BLVRB FGF18 CHD9 SLC39A14 BHLHE41 EEF1E1 B3GALNT1 RMI1 MYC RIF1 TIPARP HSPA13 CD44 DLC1 EIF2S2 GAD1 ZNF12 SLC22A5 HLA-DRB1 TUBB2B ZNHIT6 SHB MGAT2 ESF1 VEGFA MYOF ZNF267 GADD45B SYBU CCN1 AMMECR1 WDR12 AMD1 MYEF2 SLC22A4 CA2 WWC1 POLR1G HK2 ENDOD1 FASTKD2 RETREG1 DHRS3 EPB41L1 GREB1 RSL1D1 RHOBTB1 SNAPC1 KRT13 DKC1 RNF138 MINDY1 PLAAT3 SRSF7 CXCL13 SPINK4 CCND1 UGCG MPPED2 MAX RGS10 ATP11A NOLC1 SLC26A2 URB2 MPHOSPH10 SEMA3B TTF2 STC1 EXOSC9 BOP1 RANBP2 AIRIM SDC2 STK17A TGFA BACE1 TGM2 ZNF146 DNAJB14 TASOR2 AFF1 DR1 MRPS30 TAX1BP1 THBS1 RRP15 SYNDIG1 COL8A1 NETO2 HOXC5 CHPT1 MAMLD1 CXCL10 U2SURP REEP1 CEBPZ SPATS2L JARID2 TAF1D MED24 SUB1 FOXK2 PMM2 CYP27B1 MIS18BP1 LRP8 PUS7 PMAIP1 KRR1 NMD3 AUNIP TAF9 OLFML3 ADRA2A TBPL1 DIMT1 ARHGEF10L AGPAT5 DCX ARL3 ZBTB11 ADORA1 RRP12 PMS1 PTH SLC16A1 RBM25 ADCY1 MIS12 NOC3L CYCS IPPK SEH1L PAPSS2 ZC3H15 SLC25A17 SCAF11 SOX3 SLC25A24 TFF1 CALM1 BAG1 NAA15 ANXA9 THOC5 CITED1 ARMCX3 FEN1 QTRT2 TFPI2 SLC25A36 SIDT2 ABHD2 FJX1 RUBCNL PPIG GINS3 EN2 TMEM164 SMOX ABAT GTPBP4 SEMA3G SVIL RLIG1 TIMM9 SINHCAF DBF4 WDR3 CCDC86 ARHGEF18 MICB RPL37A TNS1 DTL DEPTOR PDLIM3 GNL3 VWF HEY2 PGR OXR1 MAP4K5 ARMCX6 SCNN1B PLOD2 RRP1B PAK1IP1 NUP58 XPOT SRP19 SEC14L2 TOE1 CDC42EP1 MRPL15 UST JAK2 BRIX1 FHL2 HOXC6 LRRC15 EIF1AX HS3ST3A1 PRELID3B PRP4K TGIF2 PRIM1 FARSA NPY1R DNMBP PDLIM2 SACS CA12 HSPB8 RBBP8 DNTTIP2 ATAD2 INPP5F MTERF3 TFAM DNAJC2 TIAM1 NOP2 ATR SLC27A2 RET SLC25A15 METTL1 PFKFB3 SEC62 OGFOD1 EDNRB TENT5A MAP4K3 BIRC3 POLR1C PLAC1 VDR FASTKD3 RLN2 SH3BP5 NOL11 NAT10 HEATR1 KIF2A NOP16 TSEN2 PRKAG2 FOXC1 PCK1 VRK1 EPB41L3 LSG1 CCNL1 CROT ITPK1 WNT4 ASNSD1 CASP7 NLE1 PUM3 SULT2B1 WDR74 NPIPB13 NR2F2 ARL5A CSE1L NAA16 AFG2B TFB2M ATP2A2 TFRC RRP1 NR5A2 CALCR PCYT1B SGK1 OSGIN1 SLC25A32 NBPF3 SLC2A1 CELSR2 PEX11A CYP26B1 SUMF2 MAFF SYNJ2 MREG GINS2 KDM4B SLC7A5 NCOR2 KIAA0040 CTPS1 TPR NOL6 TH SDK2 TMEM120B FCGR2B GLS MAPT ECE1 RARA MYB SLC30A1 MCF2L2 PTRH2 KCNQ1 USP1 ODR4 P2RY2 SLC2A3 CTSD NDUFAF4 RAPGEFL1 FKBP4 RAN SYNE2 AIMP1 TCERG1 ADO UTP14C EPHA3 NEMF CCNH SLC7A1 PALB2 RPP40 EFHD2 POP1 PDCD11 PDSS1 CDC25A OLFM1 CLASP2 EXOSC2 IFRD1 UTP14A NUP98 TSKU GLA UMPS TMED5 DDX47 KAZN UBE2W PNO1 PPIF LARP4 COA7 RCL1 PPRC1 RASGRP1 PIP4K2A SNX24 SLC7A6 ABCF2 RHOBTB3 AEN CBFA2T3 MTDH MYBL1 DDX18 HSPA4 FCMR BCL11B OPN3 RXYLT1 NOL8 PKD1 AHCTF1 PPFIA4 CXCL12 FOXO3 PNN DUSP7 CTR9 FADS1 PDZK1 EIF5B ISG20L2 TMPRSS3 HSPA14 TPD52L1 SLC19A2 EGR3 DNAJA1 NOP56 LRRFIP2 KCNF1 TIPIN DHCR7 FZD7 FOS DNAJB9 AREG SERPINB9 SMC4 UCK2 MTPAP ANKRD6 UNC119 INPP5A DYNLT3 CHSY1 VCPKMT ABCE1 GNL2 CRKL TFF2 EEIG1 SLK NKRF RAB11FIP1 WNT5A TIMM17A CHST8 MAP6D1 SHISAL1 CISH TMA16 THUMPD2 STC2 CAND1 NMRK1 RABGGTB CARD10
Column: 1752-0509-5-138-S1.XLS-Early_0_05_up_probes_ann_txt-Gene
Caption: The Rank product method has been shown to give good results on microarray data [**1**]  Additional file 1Results of the meta-analysis. Ranking of genes following the meta-analysis, with meta-analysis scores and p-values  Click here for file

Genes (540): MAFF ATP2A2 GRPEL1 ENTREP1 RHOBTB3 RNF138 FKBP4 PLOD2 ADO EIF2S1 TASOR2 TRPC6 MAMLD1 DNTTIP2 TEX10 HOXC6 CA12 DR1 LSG1 LRRFIP2 OSTF1 RRP15 MPHOSPH10 RHOD EIF1AX USP1 CDC42EP1 SLC25A17 RAPGEFL1 NDUFAF4 TGM2 CDC25A SHB IL6ST KIF2A RFC3 DNAJC2 JARID2 TCERG1 MYC POLR1G ODR4 ABCF2 KRT13 SYNCRIP PRSS23 PRP4K TMEM164 BCL11B SLC2A3 SLC30A1 URB2 WWC1 SIDT2 TSEN2 NR2F2 ARMCX6 GADD45B ARL3 FASTKD3 SRP19 PNP RAN MREG FCGR2B STK17A PPIF DDX21 GLS EXOSC2 HLA-DRB1 NHERF1 CCDC88C NUP98 MICB MAT2A ENDOD1 UTP25 NEMF RRP1B INPP5A SBNO2 HSPA4 RANBP2 MINDY1 RUBCNL GNL2 VDR UTP14A PMM2 SLC7A1 FOXO3 TSKU SEH1L TMED5 SCNN1B FOXC1 RGS10 EIF5B GTPBP4 CAND1 PRIM1 AUNIP WDR43 SPATS2L DDX47 MRTO4 RET QTRT2 GAB2 TMPRSS3 MYB EPHA3 TFPI2 UST SP3 NOP2 RAB11FIP1 SYNDIG1 RRP12 VRK1 ANKRD6 RPL37A EN2 AFF1 HEG1 NR5A2 RAB31 COL8A1 NAA15 SDK2 EPB41L1 ABHD2 ZBTB11 DIMT1 HEATR1 PKD1 IGFBP4 SACS PMS1 IL17RB NBN TBC1D30 SNX24 ABAT THUMPD2 SLC19A2 ADRA2A SPINK4 ZNF239 PPIG LARP4 TOE1 BACE1 CCNE1 CCNE2 ARHGEF10L ATP11A XPOT SYNJ2 TNS1 ARMCX3 BIRC3 RHOBTB1 RPP40 REEP1 HCK THBS1 RXYLT1 TOM1 SERBP1 CCNL1 SLC7A5 SMOX CSE1L DDX18 METTL1 TBKBP1 SULT2B1 CTR9 UMPS DYNLT3 RRP1 NOLC1 TMEM267 TAF1D SLC27A2 PDZK1 RBM25 THOC5 CXCL12 SGK1 MED13L PCYT1B ZNF267 CCND1 NMRK1 NPL RLN2 PTGES PPAT PNN CYP7A1 RABGGTB SLC22A4 EFHD2 RRP9 TIPIN DHRS2 LRP8 IFRD1 RIF1 COA7 NAV2 MRPL15 ELOVL2 PDLIM2 PITX1 HEY2 RIOX2 SEC14L2 HS3ST3A1 CITED1 NUP153 SLC22A5 MGAT2 TIPARP SEC62 TBPL1 ZNF12 MRPS30 KRR1 PIP4K2A EIF3J OGFOD1 AGPAT5 PDLIM3 PMAIP1 TIMM8A PDSS1 ASNSD1 DTL CTPS1 MAP4K5 NXT1 RCL1 BCL2 FADS1 AK6 NCF2 LRRC15 MAP6D1 U2SURP SNAPC1 TFAM ZNF146 EDRF1 SUB1 NLE1 NAT10 FGF18 PRKAG2 BAZ1A CEBPZ NUP58 SIAH2 RARA NBPF3 CCNH PTRH2 MIS12 SLC25A32 SEMA3B JAK2 FOS RSL1D1 B3GALNT1 NMD3 GP5 HOXC4 RAI14 CELSR2 GREB1 SVIL OLFML3 PUS7 UBE2W UTP14C CBFA2T3 KCNF1 DNAJB9 UTP3 TPR BRIX1 ZPR1 SEMA3G SLC16A6 GNL3 PGR TTF2 STC2 SERPINB9 NRIP1 FCMR PTH FASTKD2 WDR12 WDR3 PPFIA4 TPBG SLK CLASP2 OSGIN1 UGCG NOL11 WNT4 PHLDA1 ELF1 TFRC KCNK5 MTPAP DHRS3 TIMM9 AEN ESF1 CARD10 PEX11A SLC39A14 AMMECR1 SLC25A24 FLNB DKC1 ANXA9 WNT5A SUMF2 DCX PDCD11 MYBL1 MTERF3 OLFM1 FOXK2 ADCY9 CCDC86 PODXL POLR1C SLC16A1 ZNHIT6 VCPKMT KLF4 MAX PNO1 SLC7A6 SDC2 ABTB2 TFF2 GINS2 MICAL2 BYSL EGR3 HIF1A MAPT DNMBP TENT5A KCNQ1 HSPA13 GEMIN4 CISH ATAD2 GINS3 GLA RANBP6 INPP5F SLC25A36 PUM3 EXOSC9 ECE1 SGK3 WDR74 SCAF11 CYP1B1 DUSP7 CASP7 RBBP8 DNAJA1 HSPB8 AHCTF1 ADORA1 HK2 GEM BHLHE41 KDM4B BLVRB TFF1 CALM1 SLC26A2 TH DNAJB14 CXCL13 PPRC1 NKRF SLC6A6 PIK3CG ZNF185 AIRIM FUT4 FCGR1A PLAC1 PCK1 ETF1 AIMP1 FAM216A FARSA RLIG1 PTGER3 KIAA0040 NPY1R MIS18BP1 NOL8 TIMM17A POP1 SRSF2 MACF1 SRSF7 FJX1 SLC25A15 SLC2A1 SULT1C2 HSPA14 DLC1 RETREG1 ASB13 TIAM1 MAP4K3 ADHFE1 SHISAL1 SOX3 CROT PUS1 NETO2 TMA16 FEN1 RASGRP1 MYEF2 AFG2B WFS1 ZBTB35 TGFA AMD1 PRPF38B TWNK MYOF ITPK1 DEPTOR ARL5A CALCR SINHCAF LRIG1 SYBU CHD9 NOAZFP ADCY1 MCF2L2 CRKL GATA4 DBF4 BRCC3 PFKFB3 NAA16 ATR EPB41L3 UCK2 EEIG1 NUFIP1 ZC3H15 TFB2M TMEM120B MTDH NOC3L ANKRD46 EIF2S2 ARHGEF18 PALB2 PRELID3B PAPSS2 DDX10 PYCR3 TGIF2 RMI1 TUBB2B GAD1 DHCR7 AKAP1 CHST8 PLAAT3 FZD7 MPPED2 VEGFA CD44 NOL6 CHD1 CHSY1 MED24 SMC4 KAZN EEF1E1 CTSD CXCL10 IPPK ABCE1 CHPT1 ABCD3 NOP56 EDNRB SLC39A8 CCN5 ISG20L2 STC1 SH3BP5 NCOR2 TAX1BP1 OPN3 PAK1IP1 P2RY2 MAST4 MAK16 UNC119 VWF CYP26B1 SYNE2 CCN1 FHL2 NOP16 PPAN PRR16 CYCS CA2 TPD52L1 CYP27B1 BAG1 NIP7
Column: 1752-0509-5-138-S1.XLS-Early_0_05_up_probes_ann_txt-Ensembl_gene_ID

Genes (398): CDC42EP4 PLPP2 SEMA4C PIK3IP1 KCNG1 WWTR1 TNFRSF21 PRPS1 TBX3 EGLN3 RHBDF1 CACNB3 PAWR SRCAP CLDN9 MARCKS TFAP2A HBP1 SPRED2 CYTH2 FLOT2 CYP1A2 SERPINE1 FRAT1 HEXIM1 EHD3 NYNRIN BTG1 FA2H SLC2A10 ARHGDIA PDP1 ATP2A3 PLD1 EPHB3 AGFG2 CALHM2 PRR15L FILIP1L MUS81 LMO4 IGFBP5 ZNF821 DST PMEPA1 STK38L SPATA20 ANKMY2 OSR2 FUT9 PAQR5 TAF6L CDH3 DDIT4 IRF9 DUSP4 HTR2C SALL2 ENC1 RPRM PMP22 GATA6 TRPS1 CLDN3 TACC1 NVL C1orf115 PIAS3 ID1 GTF2IRD1 MB P2RY6 PTCH1 SOCS2 SELENBP1 TJP2 ATP7B CERS4 PGM3 ITGB6 SIDT1 PTGER4 CASP6 NUAK1 PLK2 MCL1 FFAR2 ABCC5 PATZ1 ZDHHC7 LGALS8 BTG2 ACOT7 BCAR3 COPA MYO1B PSEN1 DNAJC22 ST8SIA4 NCOA3 DEPP1 ERBB3 WNT6 CNPPD1 TLE1 HS3ST1 RAB9A CDKN2D GAS2L1 BRINP3 SLC6A14 AGTR2 TTC9 ADGRG6 ARID5B BMP4 PTGER3 MEX3D ID3 ELF3 DEGS1 CDKN1C GM2A STON1 RMND1 ARHGAP35 LRP12 UPK3BL1 PXN ATP2B1 PPP1R10 KLHL22 MXD4 IL10RB GYG2 EPHB4 KHNYN HILPDA GRIK2 TUFT1 NOTCH3 DLG3 PTPN13 SERPINB1 DBP ITPKB CSRNP2 RND3 LIMCH1 SMPDL3B RBMS1 TRAFD1 LPIN2 GPER1 RARG TEAD3 IFI27 NKX3-1 TM4SF1 CAMK2G PIK3C2B ZER1 ZNF467 NET1 DDB2 IL1R1 CLN3 SGMS1 PRSS8 ACVR1 ORAI3 EDN1 DCTN1 PDE4DIP RND1 BCL2L1 ARNT2 SSBP2 FZD2 SP1 RERE EDC3 TCF7L2 HCAR3 NUDT4 TGFB2 IFIT1 STBD1 PLEC RETSAT CREB3L1 TRAF5 SMAD6 CCNG2 MMD ABCG1 ELMO2 SMAD3 JOSD1 MEAF6 ARPC4-TTLL3 CYP1A1 KRT7 NAMPT VGLL4 NUMA1 ATP9A NRP1 NEDD4L PLEKHM1 PDGFC PPP1R13L EFNA4 RMND5B PRKCZ GLYR1 ESRP1 GRB7 VTCN1 HDAC7 ASAP1 LSS TNS2 GPX3 CSNK2A2 SMTN LILRA4 ARHGAP32 ATXN1 AMIGO2 TAF9B RAB35 PAK6 TSC22D3 TGFB3 PLEKHF1 SLC2A6 ALDH3B2 GPRC5C REL SSH3 FKBP8 SEMA4D MEAK7 PPFIBP2 KCNJ13 SORL1 ITGB4 MISP CHST15 NRBP1 TTYH1 KITLG WEE1 DAPK3 SUOX HOXB7 LCAT BIK DUSP5 SOX13 GALNT10 EPHA4 THBS1 ANOS1 KCNJ8 CCDC28A RWDD2A PAX8 TRAF4 SLC17A5 SYNGR3 ZHX2 TMEM131L OSBPL10 TCAF1 CERK MAZ PACSIN2 ATF7IP BLNK GSTM4 NUAK2 SLC31A2 ARHGAP12 BAK1 PDLIM5 SREBF1 ARL4A KCNJ3 SPINT1 SATB1 PNRC1 LRRN3 AMACR TRIB3 TNFRSF11B ESR1 BST2 IFI6 ZNF335 PLEKHF2 CWH43 FAM13A TMEM187 MPZL2 NACC2 SPDEF B4GALT1 TNFAIP1 PIK3R3 ERBB2 PBX1 LYPD3 GRB14 DOK4 TBL1X TRAM2 ALAD ARHGAP29 RFX5 ATP2C2 TOB2 SP2 OAS1 NCOA2 COBLL1 CBX6 SYTL2 PTPN12 DRAM1 TIMP3 PPL CLDN4 LIMA1 PACSIN3 ID4 CBLB SIK1 PPM1H SH2D3A CTDSP1 ARL4C NUPR1 PCTP PLEKHB1 SOX9 DYRK1B FAM110B ABCB1 KLF5 PRKD2 SOX2 RAB20 RABEP2 MARK4 VASP SH3BP4 ELF5 RAB27B IRF6 LIN37 CTDSP2 TSPAN9 TXNRD1 FNBP1L ID2 GNS DNAJB1 WNT7B KIAA0513 HS1BP3 RBL2 VPS9D1 TMEM135 BAMBI ACAA2 LYN PHACTR4 LIMK2 MKNK2 DLX2 KLF6 EFNA1 MMP13 RXRA SAMD4A RNF43 CACFD1 ZYX GRAMD2B TRIB1 AMDHD2 CD55 RTN2 SUSD6 CCN2 PBXIP1
Column: 1752-0509-5-138-S1.XLS-Early_0_05_dn_probes_ann_txt-Gene

Genes (394): FZD2 ASAP1 ELMO2 ACOT7 FILIP1L SIK1 TCF7L2 LIMCH1 NUAK1 CSNK2A2 RAB20 TRIB3 DBP RND3 DEGS1 ERBB2 GM2A PLEC CAMK2G TRAF5 EGLN3 PLD1 IRF6 TACC1 KCNJ8 CD55 SELENBP1 HS3ST1 ZNF335 CLN3 TRPS1 FUT9 PTPN12 SORL1 TUFT1 PPFIBP2 FAM13A ORAI3 SGMS1 RWDD2A LPIN2 MMP13 CCNG2 ESRP1 KCNG1 KLF6 NAMPT PLEKHB1 HBP1 IGFBP5 SOCS2 MEAK7 FAM110B ATP2B1 SPRED2 NOTCH3 PDP1 DUSP4 TLE1 DOK4 CYP1A1 IFIT1 NYNRIN SMPDL3B AGFG2 THBS1 ID3 MISP LRP12 ARPC4-TTLL3 ADGRG6 TNS2 GALNT10 MARK4 CNPPD1 TMEM135 CHST15 PIK3C2B LIMK2 ST8SIA4 GRAMD2B ALAD AMIGO2 KITLG BMP4 LMO4 PPM1H NEDD4L SP2 HCAR3 EDN1 PBXIP1 TSC22D3 SERPINE1 DST ENC1 PLPP2 MYO1B IRF9 MMD DDB2 RHBDF1 WNT7B ID1 DNAJC22 ID4 BCL2L1 NRP1 CTDSP1 ABCC5 TNFRSF11B PNRC1 GPX3 BAMBI CDH3 TNFRSF21 TEAD3 ARID5B ARHGAP35 ANOS1 NUDT4 TBL1X TSPAN9 PLEKHF1 DRAM1 STBD1 ATP9A PMP22 KCNJ3 ITPKB PHACTR4 TMEM131L SLC2A10 RAB27B SEMA4D PAQR5 ZNF821 DCTN1 ATXN1 SYTL2 PLEKHM1 DLX2 ARHGAP29 NUMA1 SH2D3A CASP6 RABEP2 NCOA3 ELF3 C1orf115 ZER1 NACC2 EPHB3 SAMD4A PCTP EPHB4 RAB35 CCN2 EFNA1 CDC42EP4 SREBF1 DLG3 LSS ZNF467 IFI27 TNFAIP1 CCDC28A SPDEF RBMS1 CLDN3 ERBB3 PTGER4 ARL4A KCNJ13 GATA6 PDE4DIP PXN SMAD6 GAS2L1 PMEPA1 PRKCZ SATB1 KHNYN SERPINB1 NKX3-1 CSRNP2 GPER1 SYNGR3 DUSP5 LILRA4 ARHGAP32 TFAP2A BLNK TGFB2 OSR2 CYP1A2 SSBP2 WNT6 DDIT4 ZHX2 VTCN1 RARG PIK3IP1 COPA MB HILPDA TJP2 ABCB1 RBL2 COBLL1 LYPD3 PPP1R10 RTN2 TTYH1 NVL CREB3L1 PRSS8 RERE PRKD2 TM4SF1 PIAS3 GSTM4 RPRM STON1 FA2H HDAC7 MCL1 NUAK2 CYTH2 TOB2 ID2 CBLB HS1BP3 PGM3 CERK SLC17A5 B4GALT1 TRAF4 MKNK2 CTDSP2 VPS9D1 TRAM2 AGTR2 MEAF6 LRRN3 PDLIM5 ITGB6 BTG1 ZYX NCOA2 PTCH1 RMND5B LYN VGLL4 WEE1 PACSIN3 SP1 SUSD6 GPRC5C NUPR1 CALHM2 ANKMY2 PSEN1 CERS4 TMEM187 PTGER3 KIAA0513 EPHA4 CACFD1 TIMP3 AMDHD2 SPINT1 BST2 ABCG1 SMTN BRINP3 RAB9A SOX9 DEPP1 ACVR1 MARCHF2 MXD4 SLC31A2 MUS81 GRIK2 TGFB3 GRB14 ATP7B SEMA4C GNS TBX3 FKBP8 PTPN13 NET1 ITGB4 ELF5 CLDN9 OSBPL10 TCAF1 PRPS1 CDKN1C ALDH3B2 JOSD1 FNBP1L EHD3 PPP1R13L CWH43 OAS1 ATF7IP CLDN4 AMACR GTF2IRD1 ARL4C HEXIM1 VASP BAK1 ARNT2 SOX13 ZDHHC7 SPATA20 TRAFD1 EDC3 PACSIN2 PLK2 IL10RB RETSAT PDGFC MPZL2 RMND1 SMAD3 ATP2A3 KLHL22 WWTR1 TAF6L CDKN2D LIMA1 REL HTR2C ACAA2 FFAR2 TXNRD1 GLYR1 TTC9 PLEKHF2 DNAJB1 DAPK3 PAX8 SSH3 CRYBG1 SH3BP4 RND1 BIK PBX1 FLOT2 RFX5 PATZ1 RNF43 PRR15L ESR1 SUOX ATP2C2 EFNA4 ARHGAP12 GYG2 BTG2 KLF5 GRB7 P2RY6 MEX3D TAF9B SLC2A6 LCAT SIDT1 LGALS8 BCAR3 IL1R1 MAZ SOX2 ARHGDIA CACNB3 PPL KRT7 SRCAP SALL2 CBX6 TRIB1 PAWR NRBP1 IFI6 FRAT1 PIK3R3 STK38L DYRK1B RXRA
Column: 1752-0509-5-138-S1.XLS-Early_0_05_dn_probes_ann_txt-Ensembl_gene_ID

Genes (1486): SSX2IP CHST8 KHK MZT2A RAMP1 MTHFD1 POLA1 MPPED2 KCNK1 CEBPG TMX4 HAUS4 GPSM2 METTL4 PRIM1 SP3 GOT2 ZPR1 SMC4 TNFSF10 LYRM1 PMCH SIVA1 CHCHD3 ICMT ODC1 TEX30 RPA1 TMEM38B CRELD2 SDC2 BMAL2 CDC6 AIMP2 GCA NMRK1 PDHX MOB1A NUP210 SIPA1L1 HNRNPR CITED2 PLCB1 SLC22A5 TEAD4 XRCC6 PPIF EXOSC2 OXR1 MCM6 NEIL3 FASTKD2 NBPF15 NOL7 TFF3 EMC6 CSTF2T PUS1 STARD7 SLCO4A1 ARL6IP1 SRR MRM3 SLBP HPSE HAX1 BRCC3 SMPDL3B EID1 CLCC1 ADCY1 CCT5 MRPL57 REEP1 CAPN15 WDR76 DCPS GPRC5A WDR43 CCDC88C PPIH ATP13A3 HEY2 MRPS17 SLC39A8 CCNE2 IP6K1 MTHFD2 KAT2A JAK2 MRPL16 ATAD2 NCAPH WDR3 SKP2 POLR2H SLC35B1 CNOT9 CEP57 SRPK1 CD320 REXO5 ADD3 RAD54L MYCBP SAXO6 NCBP1 AHCY TWSG1 ADCY9 DESI1 SMC2 GTF3A DSN1 CENPN EMC9 GMNN BUD23 ASF1B RFC2 CSTF3 PRKDC ZNF576 PSMA2 CDK1 ERCC6L HMGN2 GCSH PLAC1 PPAT LSM3 MEST AGPAT5 LRIG1 ABCD3 SLC7A1 RECQL4 SRSF3 PTBP1 PPP3CA IFITM1 RAB27A AEN ELOVL2 CISH NARS2 NDUFAF4 MOCOS PRPF4 GRK6 VRK1 KIF20B PAK1IP1 DDX56 NOP56 SNX24 HOXC6 LSM7 TFAM AHSA1 RGS3 ANXA9 TUBA3C KIFC1 SLC16A1 TOR3A DDX21 GLA EMC8 CPOX DTL RFC3 NUP153 POLE2 AKAP1 PHGDH FAS RPAP3 TTI1 NUP43 GABPB1 RAPGEFL1 FLAD1 DSCC1 CCL2 MCM10 PRPS2 CCT2 M6PR DEPDC1 DNAJA3 PARP1 RPA2 CCNF H2AX ILF3 LRRFIP2 IDH3A LMNB2 TUBB ABCE1 SMPD4 TOE1 WEE1 MELK LBR PIP4K2A EMC1 ILF2 PITPNC1 SMS FJX1 ME2 ISYNA1 PTBP3 ATF5 TTF1 NIP7 ANKHD1-EIF4EBP3 EMC7 ASPM RESF1 CAD ACTR2 OGFOD1 CYP26B1 TUBA4A BOP1 TSR1 ORC1 PTP4A1 APOOL HMGCS1 CCND1 MRPL40 RIDA EIF3M RTCA JPT1 SUSD4 PTTG1 HS3ST3A1 MANF NT5C2 TENT4A MRPL23 RAI14 PRDX6 AARS1 RNASEH2A DPH2 PGRMC1 DNMT3B NBN LRPPRC TTC27 ALDH3A2 JUND HSP90AA1 NRGN NR2F2 GINS1 MRPS11 TIPIN TMEM109 PTGES3 RACGAP1 HBS1L GEM RRP8 KNTC1 DHFR LRRC40 FAM111A AGMAT TMPO E2F8 PES1 PSMD11 UCK2 SCD POLR1C CORO1C PLSCR1 SFMBT1 TBC1D1 PROCR SLC26A2 UGT2B15 HOXC5 DEPTOR FEN1 LAMA3 RRM2 QTRT2 LRRC59 FASTKD4 ERAL1 FBXO5 PRLR HACD2 PLEK2 KRT13 ASNS PFDN2 KLHL7 NOC3L NABP2 HSPH1 UNC119 TIMM8A CMC2 TELO2 BOLA2B CTSD WDR46 CKLF COG8 NF2 SLC25A5 ATP5MC1 HMGB2 TNIP1 TRIP13 RPS6KA3 MCUB BCLAF1 COL21A1 NUP160 RSL1D1 NOP2 EIF4EBP1 MTUS1 ZNF267 GAL RBFA ALG8 ORC2 MPZL1 C8orf33 IQCB1 CACYBP SRSF7 PMAIP1 UTP25 NUP205 THOC5 RFC1 PCK2 PGR FBL PDIA4 NMT1 APOBEC3B TMEM14B CENPE PRKRA DDAH1 TMEM35B DYRK4 POLR1E RBMX DONSON AURKA CLN6 AP2B1 FDPS CCND3 GART BIRC5 TUBA3D NUP42 NUP85 B4GALT2 EIF3J TRA2B RUVBL2 PSME2 MRPS30 CDC7 PLAGL1 TMEM123 NAGA HNRNPH3 AMD1 SLC27A2 PAXBP1 CCT6A CTPS2 MBD3 MRPS12 TMPRSS3 ARL3 DNMT1 SRSF1 THYN1 TPX2 PMS1 TMEM126B RNFT1 MRE11 UPF3B NAP1L1 SLC19A1 FKBPL GEMIN4 TIMM9 GPN3 ZDHHC6 SHMT2 MRPL3 ECT2 SLC25A24 STIP1 PSMD12 RPP40 CISD1 EEF1E1 SS18L2 CCNH UTP20 NOC2L HADH PPP2R5C WDR74 SYBU DERA SERBP1 C1QBP COLGALT1 DCLRE1B SRSF2 TIMM10 NRIP1 ZNF107 MAPT TGIF2 ABCG2 EI24 FAT1 SF3A3 YARS1 NIT2 NDC1 IL17RB DNAAF1 HOXC11 SEMA3B ATR HIRIP3 RANBP1 FASTKD3 ISG20 CALR AIMP1 KATNA1 NUP107 DARS2 RFWD3 FOXM1 LSM4 ZNF552 GNA13 PLK1 ITGB3BP ADCK2 PSMB10 CHSY1 HSD17B12 BUB1 GALE DR1 SERPINA1 TRAF3IP2 FCMR STT3A AIDA EXO1 MYBL2 PPIB F5 TENT5C GPHN SPA17 GINS2 PLK4 YBX1 MAGT1 GCLM HNRNPU MSH6 CPSF6 CALCR PSMD14 PIGK ATAD3A KIF20A WDR12 AGFG1 CTR9 ELAC2 TFRC PLP2 SMCHD1 ERG28 SORD TMEM164 HOXC8 NOL11 XRCC4 NSMAF POLR1G TFPI2 TAF1D SPTSSA TIAM1 EIF3B CAP2 NUP98 TATDN2 EHD1 ALG5 MRPL13 IFNAR2 PTPRG R3HDM1 MSTO1 YAF2 HMBS NOP14 NREP FAM216A RAD1 COPS3 VKORC1 BCL2 KIF14 CDC20 MGAT2 NEMP1 MAST2 SLC47A1 POLA2 IVNS1ABP STAG1 ADSL PSMC3IP ATG3 SUV39H1 AREG CENPM CKAP2 ANP32B HNRNPA3 IFT25 TUBD1 PTGES2 LAGE3 FUT4 IDE PARP2 KIF18A MRPL11 ACAT2 SGK3 LYPLA1 NUP188 DLC1 SLC10A3 CDKN2C GINS3 OGFOD3 SERPINA3 TAF9 NUP155 AK2 CDCA4 COA1 CCNB1 ADISSP RUVBL1 CHCHD2 BRCA2 NXT1 SCARB1 WAPL POLE3 TPRKB AVEN SAP30 PHLDA1 XPO1 ACYP1 REEP4 DNPH1 FANCL TENT5A RPIA HSPA4L CA2 PLA2G12A HDDC2 SPCS3 LDHA ENTR1 ERP44 PCLAF GLE1 SVIL IMP4 GSTO1 ZBED8 HOOK1 CDC25B NPY1R NAT10 DLGAP5 GAD1 RAN SNRNP25 NCAPD2 CA12 EFCAB11 CEBPB PCM1 ZWILCH FDFT1 DCLRE1C RAE1 ZBED4 ZNF93 FKBP11 TEX10 PRIM2 MICB CCNA2 CCNB1IP1 TMCC1 EFHD2 RPA3 AP1S2 NMU SPDL1 FN1 SNRPA1 UTP14A DCK DUT SGK1 TTLL4 MRM2 POLR1D RBM15 RGS10 RAD51 ACOT13 NAE1 UXT CUTC NAT1 DCTN5 SRRM1 DNAJA1 ALG3 UBE2S NOAZFP RRP1 GTPBP4 WDR77 HSPA14 SNRPC GPN2 PCP4 VARS1 DNAJB9 CSPG5 GAB2 NPRL3 TRAP1 MTA1 PASK PSMA3 CTSC SF3B3 HSPA2 CDK2 H1-0 NETO2 LSM2 GLS2 EIF2S2 SOX3 HOXC10 PARM1 LHFPL6 POGLUT1 CENPU FADS1 SLC1A4 WNK1 RABEP1 RRM1 PCDH7 KIF23 BORA CDKN3 DDX47 GLRX2 BRIP1 MCM7 E2F3 PHF10 TYMS PUDP MYO19 MAPRE1 ELF1 SULT2B1 H2AZ2 PRNP CHAF1A EXOSC5 PA2G4 MDC1 TUBB6 GCH1 ACD ICAM3 STIL MYBL1 SNRNP40 DCAF16 SLC29A1 CENPQ WFS1 TCERG1 TMEM33 ECI1 CSK RBBP7 MED13L LMNB1 FARSA ALG6 BUB1B LYRM4 NFATC2IP RSRC1 PODXL MED28 MGST2 NUDT21 PSMG1 ZNHIT6 SHMT1 WTAP NCAPD3 NKRF DDB2 PNO1 HELLS NOL6 SUB1 ASS1 PCNA MLEC SEH1L NUDT15 F12 CADM1 TIMM8B TIPARP DNA2 BRIX1 SNRPF CENPA CMC4 DKC1 DLAT MPC1 CDV3 SACS BRCA1 AHCYL1 GGH MZT2B FBXW11 AUNIP CIT EIF1AX KPNB1 EGR3 ANAPC5 FDXR MTRR GMPS FIRRM SLIRP SNRPG DIAPH1 MYC CFAP20 EIF4E PDCD11 BTG3 NLE1 NAB2 CEPT1 FLNB CEP43 RPE NCAPG DDX10 TBPL1 NCAPG2 RBL1 NOP16 NUDC KPNA2 WBP11 POLR2G TSC22D2 TUBG1 MORC4 HJURP CYB5B AGR2 RIPPLY3 NAA50 KCNK5 TSPAN5 PRORP NME1-NME2 MREG THAP10 GLB1L2 KIF22 ZMYM1 PSIP1 OLFML3 GTPBP8 TOP2A NDC80 CROT CDKN1B UNG HMMR KIAA0586 ITCH ZW10 NHP2 NCAPH2 CHPT1 TBX2 PTDSS1 PDIA6 GGA2 BYSL ZFAND1 KIF2C ARG2 ISG20L2 MINDY1 DNAJC2 PUM3 ABCF2 MRPL42 TACC3 TRIT1 NUP88 SNRPD2 CHEK1 PDCD5 MRPL4 RCC1 PGAM1 GINS4 HINT1 TFF2 NOL9 MTO1 RBM28 BIN3 RNASEH1 EPS15L1 AFF1 CTNNAL1 SLC1A1 PIM2 NSD2 HIPK2 PSAT1 CKS2 AMFR BLVRB SERPINB6 RAP1GDS1 POLR2D XRCC5 KIF15 GAR1 SNX5 MCM2 GPHRB CSNK2A1 RNF24 EIF2B3 SMC6 ANAPC1 PDZK1 ADCY3 FTSJ1 SLC1A5 SNRPA NUDT1 MCM5 FXYD3 RNF138 MRPL17 RBBP8 EXOG NQO2 OLFM1 CDT1 NBPF3 NASP ORC5 HEATR1 P4HA2 C11orf24 POLR3E AP1B1 SLC30A1 CKLF-CMTM1 EPRS1 DPY19L1 PAPOLA EBNA1BP2 METTL3 SLC25A32 DESI2 HSPB8 ASMTL PPID PRP4K MYOF CDC25A ZFX NRCAM PTEN ADI1 CBX5 MACF1 DHTKD1 TRMT1 FKBP4 SLC25A10 TROAP MRPL18 EIF5B TSN ORC3 MCFD2 PRMT5 ASB13 NOLC1 NENF EXOSC8 VDAC3 SMC1A XPOT KCTD9 SLC19A2 PTGES ASCL1 UTP11 NUSAP1 SYNE2 LRP8 CCT7 ATP6V0A2 MIS18A PABPN1 KHSRP SLC39A14 ARHGAP19 MSMO1 MRPL22 MCM4 CXCL1 TDP1 TMED2 CA8 TOMM40 GLUL EZH2 AIFM1 EIF2S3 CDC123 COA4 TP53 CDC25C SPAG5 MTDH COMMD4 FANCG ADAM15 CYREN GEMIN6 LCMT2 RITA1 MRPL35 FOXK2 SFT2D2 HSPE1 APIP MIS18BP1 GBE1 NTAQ1 COTL1 POLQ NUFIP1 LUC7L2 COIL CKAP5 ASPH SNX10 TAF5 MRTO4 SHCBP1 PSME3 KRR1 UBE2A TTK RNF6 RPP30 NUP50 SLC27A5 SYNCRIP MSMB SQLE INSIG1 MTERF3 PLOD2 ADORA1 CPNE3 PIMREG CAND1 ELOVL6 KIF11 DDX3X YWHAE MYB LSM5 NPM1 TMEM70 RAB5IF ENDOD1 CANX MRPL39 IFRD2 TSPAN4 TIMELESS DBF4 H2AZ1 TCOF1 TRMT5 LSM6 FIBP LIG1 TRMU OLFML2A U2SURP SRM ACTL6A STOML2 ZWINT ABHD2 CENPI LARGE1 HAUS7 MBD4 SUMF2 CDCA8 RHOBTB3 RUBCNL PDS5A SENP3 CDK4 MYL6B FHL1 NXPH3 RLN2 BFSP2 CXCL8 MXD3 IRAK1 IPO7 IGF1R DTYMK NEK2 KARS1 PARPBP PPP2R1B BLMH KIF4A HSPD1 PNN ACOT7 GJA9 CDCA3 THG1L TTLL5 VEGFA BCS1L CNOT7 GNL3 MAK16 FANCA POLD1 PDSS1 MRPS2 SSB RIPK2 MICAL2 TMX1 STK17A AMMECR1 H1-10 PHB1 PSRC1 PSMB2 CCDC86 NMB UCHL3 SLC39A6 USP1 NMD3 EIF5AL1 TMEM97 CCT3 CDC45 UTP18 CHAF1B TK1 LSG1 SHQ1 RFC5 CXCL10 CSTF2 CSE1L TOPBP1 NUP93 PPAN CLPB TNPO1 PFKP SGPP1 CYCS TFF1 CREBL2 NUP62 OVOL2 E2F1 AK4 CYB5A MBNL1 IPO5 PSMB3 DDX54 SNRPD1 STMN1 SCPEP1 LCP1 SYK HMGCR ATP1B1 EXT2 PTCD3 GREB1 CALM3 UMPS RAD23A STAT6 MLH1 IL6ST RAD51C PNP FARP1 PRKACB SMC3 CXCL12 MAMLD1 HOMER2 ZNF593 IARS1 TXNDC5 GRPEL1 PAM16 DHRS2 ADHFE1 POLD3 ELL2 FOS DTNA CSTF1 KPNA3 EBP YEATS4 XRCC3 PRC1 MRPL46 ESPL1 STC2 MTPAP FANCI NHERF1 TBC1D31 PREB MPPE1 NAA15 IMPA2 SDF2L1 DYNLT3 PFAS ITPRID2 FH DDX39A ODF2 FXN HNRNPAB SOD2 BUB3 CKS1B PRDX4 HIGD1A CD44 RAD51AP1 CCDC85B B3GALNT1 MIS12 ELOVL5 ENOPH1 PRSS23 TPBG DNAJC12 KLF10 PEG10 PTMA PABPC4 TUBGCP4 NOTCH2 EIF2S1 PEA15 DIMT1 NAA38 OSTF1 PBX3 SART3 HSPA9 HACD3 HLA-F SIAH2 DHCR7 COA7 AURKB TUBA1C RMI1 RAD50 PIR COQ2 SLC25A15 CENPF MECR SLC7A5 PLAAT3 PISD POP1 DEK JAK1 GNA14 MRPS27 NIPA2 PKMYT1 ISOC1 CTPS1 CEP85 EMP2 SRSF10 BAZ1A PEX3 YBX2 TUBB4B UCHL5 RPRD1A ISOC2 RAD54B DCTPP1 PRKD3 UBE2M POC1B GNL3L NFIC PSMC3 LIAS TFDP1 RRP15 PCNT NAA10 ERVMER34-1 CCNB2 WDHD1 CIAO1 SPC25 MRPL15 CELSR2 TLCD3A RFC4 CAV1 RAB31 UBIAD1 RNF167 THOC6 CBX3 SEPHS1 ORC6 PAGR1 DNAJC10 CCL20 INTS7 POLD2 PAPSS2 CBFB RHBDF2 C12orf43 MRPS10 POLE PTRH2 PBK ABHD5 LARP1 SSRP1 PIH1D1 CCN5 MRPL19 FOXD1 GRHL2 OPN3 POLR3K MAD2L1 HSP90AB1 SAC3D1 FOXC1 SLC39A4 ITGAE TPD52L1 SPATS2L PCYOX1L EEF1AKMT3 TMA16 ALDOC NPM3 THOP1 HSPA13 UBE2C SEMA3C ATP5MC3 PHTF1 NFKB1 MKI67 NUP54 UTP14C MOCS2 METTL1 IMPDH2 EED PAXIP1 CHEK2 IPO9 SRP72 ENOSF1 XPO6 IPO4 SUZ12 POP5 RRP1B GMDS OIP5 SNRPB RAD21 NAV2 SNCA ATP1B3 PPRC1 CHRNA5 ACP1 RPL39L MSH2 CARD10 KLF4 PUS7 SLC5A3 SRPRB GTSE1 MEPCE FUBP1 ZNF232 POGK POLR3B TTF2 GFRA1 TUBA1A TPR RXYLT1 DPAGT1 DSG2 TIMCC KIF2A WDR62 TOMM70 SSR1 MPC2 TMED5 CENPB CCT8 HAT1 MGP PLPBP NOL8 OXCT1 USP10 CDC27 DHX9 NAA16 ANP32E SET RET MCM3 BLM DIO1 UGDH TMEM147 ETF1 FDX1 MRPS16 SUPT16H STK24 AOX1 H4C3 ELP5 CEP135 SLC7A8 YWHAH PLPP3 HSP90B1 TARS1 BARD1 GGCT EPB41L3 CEP55 LIMD1 TFAP2C HSPA4 NUP37 TCP1 PROS1 PAICS DDX11 EXOSC9 IGFBP4 METTL13 MTREX HMGA1 PEX11A DARS1 TUBA1B IGSF1 FKBP5 CPAP ERLIN1 SBF2 NIF3L1 DSCAM RECQL VRK2 KLK11
Column: 1752-0509-5-138-S1.XLS-Late_0_05_up_probes_ann_txt-Gene

Paper: PMC3225231 (part 1 of 2)
